Paper: PMC6509566
Gene lists read by software from the paper's tables and supplementary files (Rummagene). Names were converted to human gene symbols, whatever the organism studied; row order is not kept.

Column: fgene-10-00419.nxml--Genes
Caption: as signature genes that can optimally predict the overall survival of patients with GBM (**Table 1**)  Information about the five genes screened to build the risk score systemPTPRNRGS14G6PC3IGFBP2TIMP4
Genes (5): RGS14, G6PC3, IGFBP2, TIMP4, PTPRN

Column: Table_1.DOCX-0-Gene_names
Caption: the threshold of p < 0.05. The top 100 survival-related genes are shown in **Supplementary Table 1**  Click here for additional data file
Genes (98): CLEC4G, COL22A1, IGFBP2, POGLUT3, MYD88, SYT5, TMED9, TIMP1, PGBD5, PLOD3, ITPKA, ZDHHC12, FAM174A, MICAL2, ANXA11, HSPB1, USP3, PTX3, NRXN3, GABRA4, SINHCAF, AGBL4, PLCH1, PLD3, C1orf226, TOLLIP, KHDRBS2, STEAP3, PRKAR1B, IQSEC2, EMP3, GRN, PTPRU, SLC43A3, FAM50B, TSPAN4, RAB11FIP5, THEMIS, AEBP1, TIMP4, GPC5, G6PC3, HAS1, SLC9A7, STX1A, TCF12, RGS4, KDELR2, SUSD5, HPCAL1, ANKH, NELL1, TMEM150C, PTPRN2, LRRC73, RCN1, C1RL, PLK2, SCG5, ZNF22, GREM2, SLC2A10, PDIA4, ANO4, FKBP9, LOXL1, BICDL1, SEMA4F, STEAP2, EFEMP2, ANXA2, ITGA5, STAT4, PXN, FAM241B, YWHAG, RGS14, SLC39A10, HS3ST2, AACS, MTHFD2, MSN, COMMD2, LITAF, TMEM60, PCSK1, PAK1, MAP1LC3A, PTPRN, PRNP, DMTN, LYNX1, IKBIP, SH2D5, MDK, HSPA5, DNAJA4, SDR16C5
